Paper: PMC10547475
Gene lists read by software from the paper's tables and supplementary files (Rummagene). Names were converted to human gene symbols, whatever the organism studied; row order is not kept.

Column: elife-88483-supp1.xlsx-proteinGroups-Gene_names
Caption: Protein bands
Genes (401): ITPK1, HSPA8, RPN1, CYC1, PRKAR1A, CMSS1, FBRSL1, SLC3A2, COPB1, S100A9, NUBP2, MPZL1, ROBO3, SBSN, DSP, MON2, XPOT, CDH1, SLC7A11, TIMMDC1, KRT8, PREB, YWHAQ, C2CD2, CTSB, CKAP5, TACSTD2, KCTD2, SFXN4, PKP3, HEATR1, TRIP13, VAPB, PELO, PSMD14, RRM2, HACD3, DPM1, PDIA6, RCN2, PRMT5, NUCLEOLIN, CCDC88A, CEP170, SFXN1, NSUN2, DDOST, ABHD12, HSPB1, NUBPL, LPCAT1, RIMS2, SLC25A4, VAPA, AHR, JUP, SLC39A7, SLC25A13, GNA13, SCO1, LTN1, ENO1, PHKG2, KIRREL1, PIP, RIPK4, COMTD1, TRIM28, ZFPL1, YWHAZ, PTPRK, ESYT2, TPM3, CUL2, RAB32, SLC1A3, KRT1, RPL7A, RAB20, COPS5, HLA-E, TUBA4A, RANBP1, SLC25A12, UNC45A, ALDH3A2, CAPN1, SFXN3, HLA-C, ATP2A2, HLA-B, DSG1, SRPRB, ALDOA, TUBB6, SLC25A6, SNRNP200, PSMD6, QSOX2, STARD3, KRT9, SORT1, CLNS1A, SLC16A3, MAN1B1, KPNB1, HM13, RBP3, CTNNA2, PFN1, CNP, MET, SLC25A11, RHOT2, EFHD2, PRPF8, HBB, FAF2, EEF1D, RPS20, RPL7, TMEM43, SDF4, PHGDH, FASN, GOLGA3, NCCRP1, AUP1, ELMO3, COPB2, SLC35E1, PGAM5, TUBB4A, CLPTM1, TBL2, WDR77, TARDBP, SH3RF3, RPL3, EIF4G1, MCM3, MOGS, MRPS27, COL16A1, FAR1, UBE3A, ILF2, ALG1, IKZF3, PCNA, EIF4B, C1QBP, DCD, NUP93, CACNG2, CTSD, LYZ, LRP6, EXOSC6, HSP90AB1, TUBB4B, TENT4A, ATP2C1, YWHAG, GPN1, NACA, CARNMT1, DECR2, HADHA, TFRC, ASCC3, FLNA, CELSR2, UFSP2, SF3B4, SPNS1, NPEPPS, PSMD5, PNMA6A, MLEC, TIMM50, SPTLC1, DNAJB2, CDC42EP1, MYH9, POLR1B, TMEM120B, HNRNPA3, COG3, CSE1L, SLC25A1, PLXNA1, EFNB1, RAB34, RPL6, SLC25A5, FN1, UBE2O, VIM, APP, SLC2A1, AKAP8L, EIF3G, TUFM, CYTH3, SETD7, SLC7A5, HK2, MAT2A, CDH3, HADHB, LAMP2, COPRS, COPS4, SEC62, DNAJB12, KIF21A, SERBP1, CGAS, MAPK3, TUBB2B, CCNDBP1, PSMC6, GAPDH, NPM1, ATP1A1, RPL4, HNRNPU, OLA1, PON2, PSMC4, TAP1, UMPS, SLC25A29, CAPZA1, RNH1, GPAT4, SQOR, DNAJB14, RPL8, GSDMA, DHCR7, EI24, RDH13, RPS2, SUGT1, CPT1A, AHSA1, TELO2, TAPBP, ATP5F1C, PPM1A, TNFAIP2, PSMD8, SCAMP3, DNAJA3, SNRPD1, TUBB2A, PBXIP1, AHCY, CALU, MYPN, MLF2, PRDX2, PRSS3, CD44, RPS6, SEL1L, TGM1, OTULIN, SLC25A10, CTNNA1, TMEM165, SLC35F6, CSTA, EEF2, EPCAM, CASP14, IQGAP1, USP9X, COPS3, MADD, TGM3, DHRS7B, EMD, KRT18, FDFT1, SCD, PKP1, PPM1B, PPM1G, DHX15, HSPA5, GPN3, DSC1, MS4A10, ATP5F1A, PKP2, ODR4, RBMX, TRADD, PRMT1, RRP15, TNPO1, SHROOM3, KCTD17, ERLIN2, ZC3HAV1, CDSN, ATP1B3, ERLIN1, FABP5, RICTOR, SLC25A3, ITGB4, MYO9B, TMX3, SUCLA2, ACSL3, TUBB3, INTS1, TUBAL3, BLMH, ARG1, ATP5F1B, PHB1, DNAAF5, CALR, PTPN1, TTC27, SORL1, PSMC2, NAP1L1, ANKLE2, FKBP8, ALB, PSMD12, RRBP1, PDCD2L, HLA-A, PRDX1, VDAC2, NUMA1, HBA1, TAPBPL, CAD, FSCN1, CTNNB1, SERPINB12, RACK1, TXN, FADS2, ACACA, CNOT12, LEMD3, EEF1G, VPS4A, S100A8, HSPA9, TM9SF1, TECR, PSMD2, SLC1A5, GCN1, CTNND1, PML, YWHAB, RPS4X, SLC16A1, SPTBN1, GGCT, M6PR, HSP90B1, APOL2, DNAJB11, HSPH1, SSR1, BDH1, KRT2, LGALS7, RAN, TUBB8, SCRIB, TUBA1B, CAPRIN1, AZGP1, RPS3A, KRT78, RCN1, CALML5, NECTIN1, TUBB, CAT, OXA1L, ASPH, HMOX2, GBF1, RPS3, ALKBH8, DICER1, MYOF
